Paper: PMC13635230
Source: Rummagene, which extracts columns of genes from supplementary tables. Genes are given as human symbols even where the study used another organism, and not in the table's order.

Column: v1.xml-Table_2-Gene
Genes (10): GFAP ITPR1 SOX2 TH S100B GAPDH NFKB1 C3 ITPR3 CD44
